Paper: PMC4388338 (part 1 of 2)
Source: Rummagene, which extracts columns of genes from supplementary tables. Genes are given as human symbols even where the study used another organism, and not in the table's order.

Column: pone.0118931.s005.xlsx-TableS2-Unnamed_4
Caption: the gene expression levels in cells cultured with bFGF or FGFC in long-term culture (**S2**)  List of 708 probes exhibiting increased expression (by 2-fold or more) under FGFC culture conditions compared with bFGF culture conditions.H1 ESCs were cultured in E8 medium with either bFGF or FGFC for 30 days through 10 passages. The full array data set was deposited in the GEO databank (GSE55428).(XLSX)  Click here for additional data file
Genes (368): SCRN1, ADTRP, CLEC4D, MAP1A, C10orf53, MGAT4C, OR1F1, ENOX1, COX18, LRMDA, IFT74, TRIM9, MYO16, RAD21L1, TAF5L, PRICKLE1, RHOH, FAAP24, METTL6, HOXD9, NR3C1, ANKS6, APC2, HCN4, UBAP1, GPR45, GCM1, LHFPL5, LRRC55, RASGRP3, BRINP2, CNTNAP3, CT45A1, AMDHD1, LCE5A, PAQR7, RASSF9, KRT32, NYAP1, ZNF81, COL17A1, HOXA5, TSEN15, CCDC116, VWA1, OR4Q3, USP17L8, KRTAP5-5, OXR1, LEF1, BCL9L, AGBL4, PLPPR1, CCDC177, ANKRD42, GALP, LCN12, TM4SF1, TRIM17, NINJ2, ZNF528, OR51E1, EPHB3, GALNT15, DBNL, MRO, LRRC4C, NAMPT, LHFPL3, ASB1, CMTM5, ETV3L, CCDC30, S100B, DCAF8L2, CT45A5, C8orf48, LHX4, FUNDC2, LANCL2, HR, GDPD4, GTF2IRD2, LRRC3B, SDAD1, TSPYL6, TMEM88, IHH, TEX44, FEZ1, GARIN6, ZBTB32, GGACT, FOXP4, FZD8, CDH6, HEATR1, MEIG1, GABRB2, LRRC10B, STK17B, NUTM2B, MAP6, AGBL1, DEFB132, H2AJ, ZNF83, KPNA5, MCF2L, NR2E3, KCNH5, SSX7, FIBIN, PRM3, CIMAP3, WDR45, RAD51AP2, ATAD3C, PBXIP1, TRIM71, SARM1, SPTBN4, ZNF599, SHE, RSPH4A, HMOX1, AFF2, TAS2R7, EVX2, ZNF41, COG6, KPNA7, ARRDC3, FEZF1, MAP2, TMEM266, WDFY4, TMEM176B, BHLHA9, LDLRAD4, BMP2, MEGF11, CD209, ASS1, GFRA1, SERP1, ATRX, EFNB1, ZNF365, NRG4, OR51M1, RIPPLY2, LILRA5, SLC16A12, TLDC2, IL7, OR9Q1, EPHA6, SLC2A13, FSIP2, ACOXL, CYP26A1, TOM1L2, DGKG, AKR1E2, TRHDE, BUB1, ASTN1, F13A1, NHS, PKDCC, UTY, SMIM21, GRID1, APEH, C6orf132, FLYWCH2, PTCRA, CFAP47, SQOR, NUTM2F, OR51L1, PABPN1L, STKLD1, FNDC1, SLC24A4, LCE2D, SAPCD2, CARD8, GJD4, CRLF1, SAG, GNG3, TMEFF2, TBC1D9, MTUS1, NFAM1, C5, GKN2, FAM120A, CLSTN2, CPLANE1, OTX2, NBEAL1, CEP164, MYF6, CDC42EP3, SPRR2D, AQP3, FAM227A, CNTNAP3B, LENEP, MYH6, SLC36A2, KDM6B, KRTAP5-6, HS1BP3, RRP15, PHC2, CLDN11, CHGA, NTM, SEC14L2, PKNOX2, DGKI, C13orf42, RPS21, CMBL, RASSF10, FOXJ2, CROT, SMAD7, DUSP7, PHLDB2, DYDC1, SPATA31A1, CHD5, TESC, DEFB106B, CFHR2, HDAC9, DRC2, SPATA31D3, NRIP3, CIP2A, PIGM, TTBK1, AK9, ERO1B, TEX14, ST3GAL4, LOXL3, TNFSF13, RASL11A, COX7B2, DRP2, C11orf87, PITPNA, FAM135B, BRK1, KLRF1, GUCA1A, SCN4B, CCDC18, HTRA3, HESX1, CCDC71, CYP3A5, CCDC83, FRMPD4, ARHGAP29, FAHD1, OR5K3, C1QL2, LHX2, FIGNL2, FRZB, SHB, VTCN1, VWA3A, OR10G9, HIVEP1, PPP1R1B, DOK1, RAI1, DMRTC1, SORBS2, PHC1, SLC30A10, TNMD, FUT2, TTLL11, STMN1, ANKK1, SCUBE3, PYGO1, AMHR2, GRIN2A, ARMCX4, LCN1, ATG10, ETFBKMT, SPINK4, HOXD8, ANO4, UFSP1, MAST4, STMN2, CAMK1, HES3, ASPSCR1, CLCF1, FLRT1, SLC14A1, GTF2IRD2B, CTSF, EGR1, DNAH2, CSGALNACT2, DYDC2, P2RX7, NCOA2, TECRL, SATL1, MCHR1, APOA2, MB, TAFA1, COPS5, CACNA1G, ANKRD26, AJAP1, TEX38, TNFRSF11A, CABP7, ETV3, CUZD1, WFIKKN2, KCNC1, CDHR2, MTLN, OR2T11, FBP1, LRRC70, VIPR2, MRS2, CADM1, EML6, DEDD, FDXACB1, BTBD8, LEKR1, DRD5, ZSCAN12, VAT1L, ACP3, MAS1L, NEURL3, CALCA, ODF2L, NKX2-4, TM4SF18, GFM1, A1BG, CD84, ASMT, HSPB1, CCDC13

Column: pone.0118931.s012.xlsx-TableS9-Unnamed_4
Caption: with bFGF or FGFC in long-term culture (S2, S3, S4, S5, S6, S7, S8, **S9**)  List of 2,121 exhibiting reduced expression (by 2-fold or more) under FGFC culture conditions compared with bFGF culture conditions.201B7 iPSCs were cultured in either bFGF- or FGFC-containing medium on MMC-MEF feeder cells for 50 days through 10 passages. The full array data set was deposited in the GEO databank (GSE55428).(XLSX)  Click here for additional data file
Genes (841): DACH1, FAM217A, ZEB1, OR2AP1, TGM6, HOXA4, STARD9, CFAP126, PNLIPRP1, KCNK1, TMEM229B, UXT, SLF2, MYH13, SLC22A15, TAS2R20, OR4Q3, LRRC71, ZNF454, ZC3H11D, CACNA1C, PRF1, NR4A1, BCL2, CRYAB, CSNK1G1, HOXC10, ARID3C, GCM2, STMN1, ICOS, BCOR, GNAT2, TBX2, SFTPB, CYP4Z1, ATG9B, ZNF582, TP53INP1, HGSNAT, ADAMTSL1, ADPRHL1, SERPINE1, HMGCLL1, TSBP1, PTCH2, EN1, VWA3B, GRIA2, HIC1, NEURL3, CABS1, STAB1, B3GALT5, COLEC10, SIX2, TMEM72, TECRL, NEXMIF, DNAH10, LRRC73, SMG7, NTN1, FMN1, SFTPA1, TAS2R60, TNRC18, ATOSB, BHLHE22, S100A6, BPIFA3, OR9Q1, EMCN, PTPN20, GHRHR, SFXN5, RIMS1, FBF1, CHIT1, BMPR1B, CC2D1B, SLC2A7, CCN4, PPP1R2B, FAM216B, RAPGEF5, SAGE1, ZAN, ATP6V0D1, IGFN1, OR8S1, BEST3, HINT3, BET1L, ANKRD30B, CPNE6, INHBB, DUOXA2, PSAPL1, PKDCC, MAGEA2B, ZNF236, GBP5, SIRPB1, EMP3, SLMAP, KRTAP25-1, JOSD2, BICC1, CHRNA1, PNPLA7, PDGFA, NOX1, TNS2, CPEB2, ALDH3B2, KRTAP5-4, SIRPB2, MSS51, ZNF750, PAPOLB, MECOM, UBTFL1, ZNF80, PRDM15, C22orf42, TGM7, HAND2, AEBP1, IER5L, KIR2DL5A, HDAC10, RUNX1, MT1HL1, SHISA9, MS4A8, CBLN4, SMIM2, SULT6B1, TRPM2, SH3PXD2A, PLXNA4, MRPL23, CDH12, TSSK4, GPR179, LHFPL5, NANOS2, PDXK, CXCR3, ECM1, OR2F1, EGR3, DUXA, ARAP1, ZFPM2, LYLDT1, MITF, MGLL, KLRB1, TAS2R40, KLHL14, EXT1, KRT13, C5orf52, AVPR2, KNG1, TDRD10, GOLM2, GGA1, SH3TC2, TRIM7, OR1A2, SPTB, LCE3C, TSSK1B, MAP1LC3A, FAAP20, RUFY4, MSR1, SMIM21, DNAJC5B, NR5A1, TUT4, TEX264, LGALS9, LHCGR, OR1E1, ZNFX1, SACK1A, OR2C3, C10orf62, LGALS8, LIM2, DCAF1, DRC5, MBD3L1, FZD1, C11orf21, NCR3, TLE1, A3GALT2, OCA2, FLG, OR7A17, TM4SF1, HOXB6, TENM4, OLAH, OR6C68, JPH2, KRT79, PSMB11, PLET1, CSF1, GREB1, COLGALT1, DDAH1, LCE3E, STMN2, LIX1L, HRCT1, SLC14A1, RSU1, NLRP14, NABP1, CASS4, GDPD5, PARP3, HSD17B2, KIF19, SV2C, NMS, LCE3B, WDR5, CSGALNACT1, GLYATL3, CLEC12B, EMP1, DRC11L, ASS1, SEBOX, KLRC4, SERINC4, CIMAP1A, TMEM164, IFIT2, RNASET2, TSPAN17, PHF3, MFAP5, KIAA1549L, ADARB2, PMP22, TAS2R8, DGKB, SLCO3A1, NRCAM, DBNL, TCF7L2, ANK1, OR10W1, ANKRD23, HSD3B2, SH3BP2, CLDN24, CDH10, CACNA1S, TMPRSS7, CAMK2B, POU5F2, LCN12, NLRP1, TTC16, MORC1, KIF26B, CD3E, TUBA4A, EGFR, TBX15, CD2, FAM186B, FOXD4, DNAJC3, ABCB1, TXK, SLC10A5, TAF5L, RABGAP1, C1QTNF9B, NKD2, LINGO2, RUNX2, OR5M3, USP6, TMEM106A, ANTXRL, SHOX2, MPP1, LPAR6, TRPM6, PTPRN, TSHZ1, ZDHHC19, MS4A4A, OR6C70, MMP1, FRK, IL2RG, REN, OR8J1, ITIH1, ACKR5, ADH4, KCNE1, UBE2U, C17orf67, GATA3, OPRL1, DCLK2, PDE4D, ACOD1, ZNF680, BTK, SCTR, FCN1, PRSS38, ODAM, DYSF, PENK, POF1B, OR2B6, LCE2A, PCLO, CYTH4, MPP4, PNOC, CPN2, ISL1, DPRX, DCN, DLC1, PCDH9, FLNC, PLA2G4F, NUP210L, BBS5, SYNRG, ARHGEF38, PRDM8, UBAP1, PEG3, MICAL2, FILIP1L, REG3A, PLK3, WDFY4, HLA-DQA2, EIF4E2, PRM3, CES4A, SPDYE4, OXR1, TBX3, MIER1, ARHGAP24, RASA1, NTRK1, OLFML1, COL28A1, KRT28, ABCC3, TMEM178B, UBAP2L, SPATA46, LIF, TNNT3, IGFL4, AKNA, P2RX6, ACKR4, TTN, AFF3, UGT1A6, CCDC178, RSKR, TNXB, GARIN5B, CLXN, STMN4, PITPNM3, ATOSA, KANSL1L, EIF4G3, SEMA7A, CLDN15, ARHGEF17, TINAG, ACCSL, CYTIP, MAT2A, ATRX, LTBP2, EHBP1L1, NFIA, F2RL2, ZDHHC11, UMODL1, MCCD1, MAST4, INMT, HTR3E, TMEM174, AKR1B15, ALOX5AP, BMP1, IL22RA2, PLP2, PCDHGC4, HOXC8, CALB2, VAX1, POU5F1B, CFAP97D1, EPSTI1, NCAM1, HECW1, GAS2L2, OR2A7, IL36R, AFF4, SLC25A48, GPR61, USP17L7, PCOLCE, NRXN3, IFT122, SPATA9, FGF7, CNOT12, TFAP2A, MTM1, EBF1, SPACA5, GRK1, STX19, COXFA4L3, CDHR4, KRTAP20-3, LRRC7, OAS2, SZT2, CCDC7, TUNAR, GNAL, OR51D1, CACNA1D, NFIB, GRM5, KRTAP5-5, FMN2, RELL1, MAGEB2, CDCA5, ABCD4, CDR2L, IGFBP7, TAS2R30, ERRFI1, HOXD11, ARNT2, GPER1, PHF8, ANXA1, ADAMTS6, UTY, CCDC149, RPA4, RNF19B, KCNQ2, FAT3, SMCP, MEIS1, FOXP3, GDA, SOAT2, RBMY1B, WDR45, RASGRP2, TLN1, HMBOX1, IRX1, SLC6A19, LHX9, CCDC190, GOLGA6A, EFR3B, IL10, SYNDIG1, GRM7, TMEM234, HOXD8, RBMS3, GNS, CDK13, OR5M8, EPB41L1, ADTRP, SCD5, GIPC3, NRN1, RPS6KA2, REG1B, HOXB2, DSCAM, IGF2, SCIMP, NRP2, TNF, SPRR2D, ANKRD30A, ZHX3, MASP2, TAS2R4, SLC22A11, HOXC9, GRHL3, BRINP3, HPR, LAMA4, NPAS3, IL24, RNF216, CPLX2, SGCD, NR4A2, TRIM49, PCDH19, SEC61A2, IL36B, PLA2G4E, CD14, MYBL1, PPP6R2, SPINK14, OR51A7, UBL4B, CXCL12, CHRNA2, GPR21, IGFBP1, H2BC15, FKBP9, ADAD1, HAAO, HOXC5, RTL5, PPP6R1, COX4I2, CHST2, TRIM3, DDR2, SHISA6, CFAP90, FRG2, ROBO2, LGALS1, CATSPERD, SLC1A4, OR6V1, ADRA1A, MMP10, TRPV5, CPQ, TM4SF4, WWTR1, TMPRSS13, ILF2, KCNJ13, CYP4F11, EPB41L3, IKBKE, SMIM23, FXYD1, PCDHA13, ADGRD1, ASTL, SLC22A25, MUC12, OR4D11, PSG8, KCTD4, H2BC21, RPSA, PABPN1L, UGT2B15, KALRN, SOFU1, RAI1, NAXD, TBX22, RTP2, TMEM52B, HOXA5, PDZK1IP1, ZNF662, PVRIG, DSPP, SNRPD3, SLC4A8, MOG, FAM53B, SLC4A10, MUC15, CDH11, PFKFB1, GPR17, PAQR9, NR1H4, FAM78B, IQCF3, CEL, PRDM2, ITGBL1, APOB, BHLHA15, MUC16, OR2T1, SANBR, HEMGN, TMEM40, FCN3, WLS, SPMAP2, SYTL5, PTCH1, ADGRA2, MC2R, GLP2R, STAT4, SLC26A9, DCAF4L2, DSG1, SPACA4, CNTNAP5, CCDC126, SYTL1, TACR3, CLCN6, CHIC2, S100A7A, RECQL5, PRCD, LRRC2, KRTAP5-6, SNAI2, LBH, PSMB7, S100A1, GPR151, TBC1D22A, TMEM150B, CIB4, KATNB1, RSPH1, PCDHGA8, GLP1R, GRIK2, TPSD1, LY6K, SLC10A7, OR5P2, TEX29, KCNH4, ALX4, VPS53, UCN2, COPZ2, AHNAK, COL27A1, CAMK2D, P4HA3, HOXC6, KIR3DL3, BTBD9, ATRNL1, ADAMTSL3, APBB1IP, GSN, COL8A1, CD209, RNASE7, MUC17, CALHM4, EMX2, NRG4, CD86, TMEM247, SUMF1, TAS2R5, SCN1B, NAA16, AUTS2, MAS1, RRAD, PATE1, EDN2, FCRL2, TRIM43, TSSK6, PTPRB, GPR25, CD34, FN1, NDST4, WDR62, COL12A1, PITX1, HSPG2, MOBP, ADAM11, OR10AD1, SRRM3, SERPINB7, MT1A, FGF18, NKAIN2, CELF4, FFAR3, TRIM36, LOX, ITGA4, C2, HOXC12, IL7R, TTC23L, ZEB2, PAG1, GNAZ, EFNB2, DNAH17, TXNRD2, HOXB5, TGIF2LY, VWC2L, ADORA3, FAM3D, SPTBN1, SNAP91, ZNF365, RP9, SERPINA3, PLVAP, TAS1R3, CP, H2AP, MYH6, TMEM204, NTRK2, TLCD2, SAMD7, TWIST1, SRSF6, HPX, MBNL2, DUSP7, CD248, PCDHGB3, NT5DC4, GASK1A, THBS2, GABRB3, PCDH7, SLA2, NID1, NR2F2, INHBA, PRAMEF12, PDZRN4, BBS9, DDO, TCF23, RPH3A, CITED2, FOXG1, DAPP1, ZNF568, ARHGEF28, CD177, FPR3, SLC22A7, FRG2C, KIAA1755, NFIX, BCL11B, SPMIP11, PAX2, KRTAP5-7, MSLN, ST3GAL4, POMZP3, SNX9, OR5D16, P2RY4, DDC, LIPC, SDAD1, LRRTM2, PIP4K2A, NUTM1, SPAG1, TAFA1, ATP2B4, MYB, CHPF2, ZDHHC20, GRIA3, GRIP2, ZNRF4, VCF2, RHOJ, OR4A15, COL5A1, PIK3IP1, GIGYF2, UBR2, PDGFRA, LOXL1, FGF9, IFFO2, IRX5, HEPACAM, RAB43, TBR1, AHNAK2, PCDHA11, PAGE3, KRTAP4-2, HOXC4, MYOF, MCF2L

Column: pone.0118931.s007.xlsx-TableS4-Unnamed_4
Caption: expression levels in cells cultured with bFGF or FGFC in long-term culture (S2, S3, **S4**)  List of 603 probes exhibiting increased expression (by 2-fold or more) under FGFC culture conditions compared with bFGF culture conditions.H1 ESCs were cultured in MEF-conditioned medium with bFGF or FGFC for 41 days through 10 passages. The full array data set was deposited in the GEO databank (GSE55428).(XLSX)  Click here for additional data file
Genes (302): XRCC5, DNAH17, PDHA2, CARD16, PAX6, SPEF2, SYT16, PLD4, PRR22, LRTM1, CNN1, ANGPT1, GRAPL, MAP2, CDKN2A, KRT6A, COLEC10, PLPPR4, CD163, CSRP1, CHRNA10, CSMD2, SH2D4B, ALB, DEFB121, MBD2, MS4A12, SGPP2, TUBAL3, RGS9BP, CC2D1B, MB, SMIM43, TXK, LHX8, SP140, C22orf31, HHLA1, TWIST1, KRT35, ERICH5, GARIN1A, TMED6, MINAR2, BSPH1, B3GNT6, WNT7A, YAF2, TIMD4, FUNDC2, SLITRK6, SLC23A3, DCAF8L2, ODAD2, DYNLRB2, GTPBP2, WFDC9, NIM1K, MYO3A, LEFTY2, DNAI4, NPPB, FOXI1, OR1N2, ARAP2, FERRY3, LBP, CBY3, CFAP157, MGAT4C, MAB21L4, VIL1, SPAM1, FREM3, PKD2L1, NAA16, QRFP, TTC34, FOSL2, PERM1, RFPL4AL1, SLC47A1, COL11A1, TEX35, FILIP1L, KRTAP5-11, WNT16, OR1L8, CAVIN2, BTC, INSM1, C8orf48, CAVIN3, CALHM5, CIMIP5, STOML3, F2RL2, DOK3, UMODL1, PITX2, RNF222, OR13C2, SLC5A4, DCAF4L2, CCSER1, EPHA7, DDAH1, MCHR1, FOXA2, SHANK2, MAP3K13, PPARG, OTP, IGFBP5, DOCK8, LRRD1, SH3TC1, FAM216B, OR9A2, CH25H, TRIM40, SACK1A, LYSMD3, PRAME, PPIP5K1, IL1A, BRD8, L3MBTL4, GHITM, GRK5, VGLL3, NKG7, NPR3, ADTRP, POU4F1, NWD1, OR6K6, FIMP1, KCNA10, DMP1, FRMD3, PDE1C, BNC1, GPR151, SEZ6L, UGT1A6, IL36B, ANKS1B, RFPL2, CAV1, CER1, ZNF597, OR4X1, LCA5L, CDC20B, KPNA7, BTNL9, KRTAP13-3, MPP4, KCTD4, MYOM3, FGF1, FOXQ1, GATA6, GJB2, FMNL3, TSLP, CADM1, KRTAP29-1, PRAMEF1, ACBD5, STMN4, KRT80, GARIN4, GPR88, SOX14, APOL1, CFAP44, STMND1, GLIPR1, MT1H, LEFTY1, TSPAN10, FOXA1, CLCA4, GGTA1, CIB4, C10orf90, NEXN, EVI2B, SYT10, CD69, CFAP46, ACTL8, CASP3, ADAMTS5, C6orf141, LY96, OR2Z1, RGS4, KLHL14, GPER1, HOXB9, CAB39L, ERVV-2, ACTG2, KRT36, OR52N5, OR4A5, ZNF154, CES1, SFTA2, LMTK1, RNF148, LCN8, PAG1, SULT1C3, C1QL4, ZPBP2, WDR49, MPPED1, NT5C1A, SERPINE1, ARFGEF1, CIMAP1B, REC114, MVB12B, SLC10A7, TMEM236, RNF170, NOSTRIN, ST18, PSG5, SIM2, DGKI, AFF2, FYB2, DDC, CD1C, PPAN-P2RY11, BMP2, UCN2, HAL, FCRLA, OR10A6, ANKRD30B, PLB1, ZNF540, COL20A1, LRRC17, AFP, TMPRSS3, TP63, RIMS1, SORCS3, TEX14, PRDM5, CALHM2, MMP10, GNLY, RD3, CYP19A1, CT45A5, CDC42EP1, FRY, SCD5, COL12A1, ARHGAP33, MICAL2, ALDH8A1, C1orf159, TBXT, GARIN1B, IQUB, FSCN3, NCF1, LRRTM2, PXMP2, TASL, ZNF705A, OR1Q1, S100A8, TRIM43, CPLX3, TTLL9, LRRC39, SPDYA, OR1C1, VGLL2, CLEC12B, LONRF3, MBP, SH3BP5L, NCF2, KRT82, DLX5, TAC1, ZC3H8, SCN1A, FGF10, ANKFN1, IL1R1

Column: pone.0118931.s008.xlsx-TableS5-Unnamed_4
Caption: levels in cells cultured with bFGF or FGFC in long-term culture (S2, S3, S4, **S5**)  List of 1,263 probes exhibiting reduced expression (by 2-fold or more) under FGFC culture conditions compared with bFGF culture conditions.H1 ESCs were cultured in MEF-conditioned medium with bFGF or FGFC for 41 days through 10 passages. The full array data set was deposited in the GEO databank (GSE55428).(XLSX)  Click here for additional data file
Genes (612): KRT23, RRM2, JCAD, MTNR1A, UTS2, REG1A, TRIM15, SNX31, MS4A13, CRIP1, SLC6A3, SYT3, TMEM121, ZFR2, KCNN3, OR13D1, KANK1, SH3RF3, UBQLNL, OR51M1, NFAM1, ERVFRD-1, ZNF578, CYP3A5, PRR16, ZNF662, ZNF703, RBM46, GDF1, ZNF439, CHST1, MUC12, COL20A1, EDNRB, STRC, PIGZ, CLEC2L, CSH1, HES2, CRTC1, SAXO4, SLC3A1, LHX9, TNIP3, KMO, SHE, TDRD10, EFHB, ADGRA2, OR2T8, AIFM3, CBY2, RTP4, FRG2C, EPHA6, FAM9C, MYO15B, GALNT9, ZNF737, CDX2, JOSD2, NLRP2, CCL28, PAH, HYAL1, STARD8, KRTAP19-6, LEMD1, GABRB1, SOX8, MAGEA1, VEPH1, APOBEC3G, TULP2, KHDC3L, LINGO3, FAM107A, CYP4F22, MBD3L2, ENO4, MROH7, NKX6-2, OMD, TMEM266, PSG5, ADARB2, CFAP61, ZP3, OOEP, TCHHL1, TSGA10IP, POTEA, SYT12, AGBL4, GCGR, C2CD4A, ZNF391, SACK1C, OR7A10, PRM3, UAP1L1, RGS8, EFCAB11, CDHR3, RASGRF1, ZNF560, ALOX5, PPP1R1C, WNT4, SIGLEC14, SLC8A3, KRTAP5-4, ZIM2, KLRF1, CCDC146, EBF1, KLK7, MUC21, RTN4RL1, SLIT1, UNC93A, SMR3B, WDR72, LY6H, PDCL2, ZNF600, COL9A3, RTBDN, PAPOLB, DNAH3, ARMS2, SLC16A3, CHCT1, CRYAA, OR8G5, GATA5, RFX8, DIDO1, PXMP4, DSCAM, CSAG2, OR11H4, PHACTR3, IL15RA, UTP23, PTX4, TNNC2, TRPM1, PI15, OR8G1, ATP5MGL, H1-8, FAM124B, ELAVL3, GH2, ZC3H6, PROM2, LY75, MPC1L, PROZ, H2BC1, C2orf78, EPB41L4B, KRTAP19-4, KCNJ13, ACSS1, MEIOC, EPHB3, BMP7, TTC16, CD79B, GP6, CD177, PON3, WDR86, RAI1, OR4D5, IL4I1, PTH1R, HJV, CYTIP, PDZD7, C1QC, NLRP4, KANK4, KLHL34, ABCA6, CACNG5, C8orf74, PSG1, SCP2D1, OR8H3, ARHGAP30, CTAG1A, OR52N4, PRAC1, EXD3, GP1BB, CRYAB, FAM228A, STOM, NHS, OR51S1, CFAP92, OR4K2, PIWIL2, LRFN5, GRIK2, AZU1, DYNLT5, TRIM9, OR4B1, DNAH1, LMF1, PER3, GLDN, INSYN1, GCNT7, PROS1, CELF5, KCND3, OR5B3, KRTAP10-4, FAM221B, ARHGEF4, TMEM239, SLC15A2, KRTAP4-9, GASK1B, GPAT2, WDFY4, MOGAT1, C12orf42, SVOP, AMOT, ZNF680, CEACAM3, HRH3, C3orf80, CLEC14A, VIT, MS4A3, SSX4B, IQCH, ITPRID1, MSR1, TINCR, APC2, SYN3, IQSEC3, MYH7, TSBP1, C6orf118, DDX43, PURG, CR1L, CT83, ARHGAP36, ABHD12B, RBMY1B, FUT3, TMEM59, LDHD, OR5AK2, CD163L1, TXNRD3, GRAMD2A, PDE4D, PTPRT, PCDH12, PDE4A, HES7, PRDM12, TSPAN18, AWAT2, CTSF, OR4N4, OR5AP2, IKZF3, PLCB1, LHFPL3, FBLN2, DAZ1, DLK1, GRIN2A, SYCP2, TKTL2, BCAS1, KLK13, ITGAL, NCALD, SGIP1, ECEL1, VEGFD, S1PR3, RERGL, TEKTL1, CD70, SECTM1, KPNA7, AK7, SAMD3, CIDEB, JAKMIP1, KRTAP13-1, DCDC2C, HSF5, KRTAP20-4, WLS, KCNT1, AREG, OR52E4, SLC5A12, FGF4, QNG1, CPA6, RIPOR3, ENTPD1, SLCO1B1, PLVAP, SYNPR, ADRA1A, TDRD9, MROH2B, POU6F2, OLIG1, TCEA2, CDHR4, RHD, APOBEC2, FAM168A, SLC39A12, TDRD5, INSC, SLC9B1, OR4K17, UTF1, SCARA5, CTCFL, FAM24B, C4orf51, MYZAP, CLEC1B, ACVR1C, LRRC61, CATSPERT, HBE1, CRISP2, ZNF528, GPR101, CD33, MEDAG, EPHA8, KCNJ16, STON1, DAZ2, CRTAC1, DLX1, TRIM43, DISP3, HLX, SFTPD, XCL1, FCRL2, GCKR, OR13C4, SCN4B, UNC80, PRDX4, FLG, SLCO6A1, CDKN1A, CYP4F2, AKR1B10, GPR139, OTOG, TUBB8, KCNJ10, WNT1, ACAN, ZNF705G, C5orf47, CBR1, OR52A1, CSHL1, NOL4L, UVRAG, ADGRB3, SULF1, C17orf67, NFATC2, ZNF563, DAZL, MAEL, BCL2L10, ENTPD2, IVL, POU5F1B, KCNG1, PTGDR2, CCDC163, CT47A11, GPR157, SLC9A9, DUOXA1, CAPN14, ABHD10, HTR4, NLRP11, TMPRSS11E, NDUFS7, MAGEA4, GATA4, IZUMO2, RBM44, SLCO1A2, USP17L8, SEMA6D, PDXK, TEX44, GH1, DPPA5, MOGAT2, COL28A1, MOV10L1, HPN, KCNA1, TSKS, OAF, TSPAN32, HSPB2, USP3, GREM2, ADAMTS9, OR52E6, OR10Q1, RHOXF2, CCDC102B, CDHR1, S100A1, MASP1, BOD1L2, PCSK9, HCRTR1, TBX4, KCNQ1, ANKRD62, C10orf90, IGFN1, ART3, OR3A1, CFAP74, IL20RA, GDA, TNFSF9, PIGR, GOLGA6A, ASB14, CHST8, MAML3, SLC45A2, TTC39C, GLIPR1L2, SEC16B, RAB37, KLK8, S100A12, SCN2B, SRGAP3, EFHC2, ADGRG4, ANKRD34A, SGSM1, SP100, RRAD, PTPN20, PPEF1, CEMIP, STON1-GTF2A1L, CPSF4L, STK31, CFAP77, ACP3, XAGE2, OR2F1, PSG8, MAGEA2B, MGLL, C10orf105, ANXA13, CHD5, NCMAP, FOXB2, PRODH2, CA7, RNF32, HPCAL4, SYT15, SDK2, OR52I1, OR2A12, TRAF3IP3, KIAA0513, TTLL6, TMEM270, PFN3, BLID, PDE4DIP, SLC22A16, ERVMER34-1, TNFRSF1B, ADGRD1, KCNH6, CYS1, CELA3B, HTR1F, EML6, MYCT1, CACNA2D2, SIGLEC11, TSPY10, ACVRL1, KIR2DS4, PEG3, CREG2, PPP1R2C, RD3, MESP1, PASD1, ZNF534, GJA10, PCDHA3, PTGS1, MSX1, TFAP2A, CD40, H1-6, TCP11, DCN, LILRB5, NPHS1, PKD2L2, SYNPO2L, LRRC4B, SLC7A14, UGT2A2, CCBE1, ARRB1, CYP1B1, FXYD2, SPATS1, SPATA45, MDGA1, FBXW10B, PRR23E, NRG2, VAV1, BTBD8, CCDC60, CRH, PKIB, KRTAP5-9, KRABD1, TRIM36, CDH23, LAIR2, GUCY2F, MROH2A, ARHGAP25, ST8SIA1, HTR2C, XAF1, TYRP1, KCNB1, GJD4, TBX1, UBXN10, CEACAM18, KCNIP3, SCD5, GPR83, SLC30A8, DSCAML1, GIMAP4, GPR18, OR2L8, RNASE6, CSH2, HHLA1, CCDC179, OPCML, MYO16, INMT, TEF, TBR1, DMRTB1, LY6G6F, BTBD19, WNT7B, WWTR1, IGSF22, PRAMEF13, SH3TC1, CRLF1, ARHGEF25, MYT1, OR6B1, CLPSL1, SCGB1C1, OR2AK2, GK, BCL6B

Column: pone.0118931.s014.xlsx-TableS11-Unnamed_4
Caption: FGFC in long-term culture (S2, S3, S4, S5, S6, S7, S8, S9, S10 and **S11**)  List of 2,119 probes exhibiting reduced expression (by 2-fold or more) under FGFC culture conditions compared with bFGF culture conditions.253G1 iPSCs were cultured in E8 Medium with either bFGF or FGFC for 36 days through 9 passages. The full array data set was deposited in the GEO databank (GSE55428).(XLSX)  Click here for additional data file
Genes (967): TH, ESYT3, TIPE2, DIO3, YPEL2, ATP4B, CCDC102B, CCDC116, BEAN1, C14orf39, ZNF669, SSX2, REG3A, TBC1D3B, OVGP1, TUNAR, PARVG, LSMEM2, NRXN1, MROH8, TEX15, KIAA1549L, OR2G2, SAXO4, TEX44, OR9Q1, CFAP47, CAV2, H2AB3, TMEM273, CABCOCO1, PGF, AK7, MORN3, DNAI2, SEC14L6, GFM1, MZB1, ANKDD1B, CMBL, ICOSLG, GPR17, CDH2, C11orf52, ANKRD12, GRIN2C, ICAM2, TDRD5, TMEM233, EVI2A, OR51I2, WDR33, HSBP1L1, IRGQ, FFAR1, SPP2, SYNPR, ADRB1, CST9L, ALS2, FDXACB1, OR5AR1, KCNJ3, DNAH12, CFAP46, GRIK3, LAMC3, CRCT1, SARM1, RHOXF1, CATIP, NBPF10, GDA, TPD52, CLDND2, LETM2, KCNK7, LIM2, FAM151B, WNT5B, AREG, AIFM2, CCDC149, TCHHL1, LSM11, GRIA2, AHNAK2, TRPM2, HNF4G, AKAP9, PLEKHG4B, C12orf76, CDK15, FCRL2, RSBN1L, CFAP58, PCDHAC1, SLC4A1, PIWIL2, CFI, IL24, CBLB, OLFM1, SLC5A10, NCF4, TUBB1, BEND2, MAGEC3, SNX31, LAMA4, DENND1B, SLC37A3, PRY2, DOK7, ZBTB21, NEU4, NKX2-4, PBOV1, TAS2R46, PKD1L2, TAAR1, HOATZ, C10orf71, SEMA3C, PARD3B, COL4A4, OR10V1, PPP2R1B, TIRAP, NABP1, SPANXN4, TENM2, CA5B, ECT2L, SLC8A3, IFNA21, MGRN1, ZNF729, RAET1E, RHBG, CLEC3B, RIGI, IFI16, CTCFL, SPMAP2, OR6B2, BCAS1, CYP11B2, GBX2, ADGRE2, BSX, SUPT3H, MAB21L1, TAS2R13, ACTRT2, TEKT5, HES2, OLIG1, TRIM34, GRAMD1C, MAGEA1, PHF20L1, FRY, GRIN3B, BAGE, MED23, ANKLE1, TGM6, DGKH, PCARE, MAGEA4, EFHB, FREM1, ARL13A, ACSL6, STK32A, C11orf86, IGFL2, MAP3K8, THRSP, FBRS, LTO1, C1QTNF9B, ITGB2, CROT, CIMAP1A, BTNL8, ZNF705A, KMT5C, CSF3, LRP3, TBC1D8B, CD200R1, OR2L2, NLRP5, MTUS1, ASGR1, CCDC88B, HCN1, RSPH10B, ACOT12, SERPINA9, TSGA10, PLEKHD1, KRT1, GPAT2, MROH2A, TMPRSS9, TCP10L, CFAP53, GUCA2B, TRPM6, ABCB1, TNK2, PCDH9, RAB37, TMEM72, RIN3, ZNF385B, RARB, CYP4A22, GPR156, ELFN2, EML5, ABLIM2, TRDN, ABL2, CCER1, SLC22A16, PSAPL1, ADAP2, PTPRH, LHX8, UNC93A, IFNE, PSG5, GAS2L2, COLQ, LRRTM2, CD99, ZNF774, CARD16, MS4A10, COX8C, TCHH, MGAT1, SCD5, ZNF624, PEG3, KLHL38, OR5K4, ZBTB20, AGBL1, SERPINB7, MYCBPAP, DCHS2, DSCAM, M1AP, CACNG8, FXYD5, TMEM140, DNAH3, PNLIP, DEFB103B, GUCA1A, CHCT1, NDOR1, RPL10, C11orf91, CFAP43, GLP2R, NBPF6, MVP, CYP2C8, SYT12, IGSF10, KBTBD12, LACC1, ENAH, KCNQ5, ADTRP, KHDRBS2, RIN2, IGFBP5, OR9I1, SRPX2, DYNAP, RNF43, RGS9, CTLA4, PBXIP1, TRIM50, KDM5A, NTSR2, COL22A1, MUC12, C6orf89, TEX46, JAKMIP1, C9, OR2T4, OAS2, OR5I1, ANGPT4, POM121L2, RBM44, AFF3, CHRNA3, PKP1, TMC2, TM6SF1, LGALS9, ANKRD40CL, CD8B, PI16, STX19, OR4C3, HHLA2, PRDM9, SYT4, SGIP1, KCNQ1, GDPD4, TPH2, PABPN1L, KCTD8, CYP3A5, FGD2, NOXA1, PPFIA4, BTN3A2, ILDR1, TPD52L3, SLC37A2, ITGA4, CAPN14, OR2L3, GAGE1, KIFC2, MBD5, C7orf33, BFSP2, HUWE1, TAS2R42, HMCN1, OR2D2, KIF25, SSTR1, XAF1, FGF17, OR4C12, CD300C, LST1, DYNC1I1, INSYN2B, IRF5, TSHZ2, TMEM163, TPTE2, PFN3, TMEM170B, CXXC4, BTBD8, CEMP1, SPINK5, DEFB134, TNFSF13B, TMPRSS11D, HYPK, KCNA7, TRABD2A, POGLUT3, DCLK2, FOXA1, ST8SIA1, SFMBT2, KCNRG, TMEM238L, TRIM31, SLC6A12, PEAR1, TRAT1, CRYAA, RETN, LRTOMT, SAA1, LYZL2, NR4A2, GAS7, KAZALD1, LRRC8C, ZBTB26, FN1, NTN4, OTULINL, KDM5D, TMEM100, BOD1L2, PDE7B, AZU1, TREH, NAALADL1, DIP2C, ADGRF5, CATSPERE, PTPRE, ALX4, TM4SF5, CFAP44, ZNF396, SLC5A5, ADAMTS4, PLCXD2, B9D1, CDKN2A, NOX1, EVX2, PIK3C2G, WDR5B, TMEM119, PCDH10, LRRC46, ZNF708, FCGR2A, CLDN22, C14orf119, MOGAT1, FAM90A7, FCN3, CAPZB, IGF1, ZRANB3, KLF9, HTRA4, C4BPB, MEP1A, IFNAR2, KRTAP22-2, SAMD8, OR1G1, VAX2, ADCY10, KCNV1, THPO, XKR5, SYCE1, WWTR1, H1-8, LDB3, PAX9, IQCN, OR6B1, CCDC17, GLI2, CALHM3, MCF2L, HERC6, OR6X1, OR52A1, RNF215, SAXO5, DBX1, MASP1, PRSS58, CDH8, DOC2B, HECW1, KCNE1, OR5M9, OR56A1, TNFSF4, DNAH8, C10orf120, UTS2, GK2, SERPINA4, TAPBPL, CLEC4D, MCCD1, OR51G2, LEKR1, SCRG1, FGF13, AKR1B15, MEIOB, KRT75, WDR88, KLK7, AMTN, STON1, NCF1, HIPK4, SUN3, PIERCE2, L3MBTL3, DNAJC5B, FAM107A, LBX2, MEP1B, MSS51, VAMP4, FOXN4, CCDC178, UNC80, RFX4, NEK10, EXD3, CNTNAP5, HTR2C, SLITRK6, GBP4, SLC10A7, TRPM8, PIK3R5, TRIM7, CCDC81, KCNJ2, SYNDIG1L, SLITRK2, SPATA31D4, ENPP7, PDE4DIP, MTIF2, CCDC7, COL8A1, TMEM236, GARIN2, KLF11, CCDC33, EYA1, GJA3, TMEM239, KLF13, TRAF3IP3, HIP1R, GALNT13, FSIP2, DEFB112, OR4C46, CREG2, DEFB110, TNFSF15, ACSM5, FHAD1, KIF19, FDCSP, TSKS, RRM2, KCTD13, ADARB2, ZNF843, HS3ST6, FUT5, NR3C2, SGK2, ARHGAP6, TEX22, TDRD10, SST, TRIM43, EIF2A, CREB3L3, LAMA3, CNTRL, BMP8A, GAGE7, VN1R1, GRAP2, MSL3, STAB2, NRK, CES3, SMYD1, SLC17A2, RSPH14, GATA5, HLA-A, OR52I2, NFIA, CLEC10A, WNT7B, HSD17B3, FCRL6, SLC60A1, OR4F29, BNC1, B4GALNT3, TEKT4, INSC, CCDC32, PSMD5, LEPR, NT5E, C4orf50, SLC24A4, PRR7, DEFB113, C20orf203, DEFB127, TTR, GSAP, CDH12, SPTB, ITGA2, KCNK1, NLRP10, ZNF706, KLHL31, NAV3, CNGB1, PHYHIPL, UBASH3B, RALYL, CDH10, LPIN1, MACROD2, ZNF519, PRDM12, WASHC2C, CD37, KRTAP4-1, ACTL9, IL21, PTGR3, NKAIN2, CCL21, HPGD, GSTA3, KLHDC4, RGPD1, SACK1C, GPR52, FOXB2, MYO1G, MRPL19, NFIB, DKKL1, LRATD1, KCNB2, SLC9B1, VAV1, KRTAP13-2, ZNF248, GARNL3, FANK1, STRA8, FRG2C, TAF1, JSRP1, MBD3L2, SGPP2, STEAP4, CAMTA1, KCNAB3, MTCL2, BAHCC1, EOGT, BCHE, HOXB4, STRC, MIA3, EYS, PLVAP, GUCY2F, MEF2C, IQCF5, CATSPERB, LGSN, MMP13, PLA2G4E, MYOM2, OASL, SPO11, ZEB1, FAM171B, LYG2, NDNF, SULT2B1, STON1-GTF2A1L, ELMOD3, NCR2, RBP5, RNF44, SPANXB1, NMNAT3, BDKRB1, SCARA5, SLC3A1, SPTSSB, MAJIN, PLEKHM1, TMEM231, GLYATL2, RDX, SHTN1, PRMT8, CDYL2, ZP2, ACVRL1, CIMIP2B, SERTAD4, PUS10, OPRPN, GLIPR1L2, COL6A3, LRRIQ1, KDM1B, KCNK16, AMY1C, OPN3, NCKAP5, SLC15A5, BTK, C5orf63, CSAG2, ST6GAL1, ZNF160, ASIC2, INMT, ELAVL4, MON2, KLK12, COX6A2, CENPM, KCNJ4, MS4A6A, OR2C1, EPHB3, SOBP, PLD1, NME8, SPINK13, ADGRB3, SPAG4, SLC4A4, SLC22A9, SIGLEC7, ZNF518B, NLRP3, ZNF285, DAND5, OTUD6A, GABRB1, EBF1, MCHR1, ONECUT3, SAMD13, PRKCE, OR6T1, NAA60, UQCC1, ABCA4, LRRC52, PRSS33, TRIM48, RNASE11, IFITM10, KLHL41, MPPED1, TMEM106A, SP8, NUDT18, DIS3, CDX2, LY6K, ELOVL3, ODAM, GGACT, SYCP2L, AKNAD1, GPR155, PCDHA6, WNT8B, C2orf78, VIT, SLC9B2, PRAMEF13, PCDH11Y, MAPT, PSPN, SEC16B, FAM24B, OXR1, TRIM72, EN1, FKBP6, DAPL1, ADAMTSL3, HEMK1, SHC4, MPEG1, CFB, SLC9A9, FBXL14, MPO, ICOS, DGKB, RHOBTB3, EPHA7, C3, TFEC, MYL4, NTMT2, CALCA, GRK7, CBY3, TSBP1, AAK1, KLHL6, OR5B2, CCDC146, GBP7, PI15, DSPP, GABRR1, MRGPRE, ZNF891, ABCB5, LRFN5, OTOG, DDX4, SAGE1, SPEF2, BHMT2, IQCF6, PLEKHG1, OR2T12, NRSN1, RAD51AP2, OR10H5, PTCRA, KANSL1L, OR10J5, PLCXD3, DPRX, OR2V2, PLXNB3, CEACAM7, RNF180, SLC7A14, CAMK2D, CFAP157, ONECUT1, DRC9, GOLGA6A, LAX1, CFAP65, SPTBN4, C12orf56, WDR17, XPNPEP2, ARAP2, TMEM217, GPR27, CST1, BPIFB3, TET3, BICDL1, HNF1A, ZMYND12, SLC29A4, CSTA, BCKDHA, CTSW, FAM135B, ARHGEF37, SLX4IP, PRSS1, TMCC2, MDGA1, KYNU, PRDM8, OR10G3, FOSB, NRXN3, SEC14L3, SLC44A5, LMOD3, SH3GL3, RASEF, LDLRAD4, OR2C3, IRF8, CDRT15, SPMAP1, CXCL11, RNF207, SULF1, RBBP8NL, ATP7A, TDRD3, STAT4, FBXW10B, KLK4, RUNX1, FAM25A, OR10G9, TMIGD1, TCAF2, PDCL2, GPR26, ATRNL1, CALHM5, LDLRAD1, LCN1, SBK3, G0S2, MSR1, CLMN, CHIT1, CST2, SSTR4, RUNX3, PTH, UBA7, CD302, NRCAM, DUSP22, MGLL, DOK3, MEIOC, RHOA, ADAMTSL2, MPIG6B, NGF, SPMIP8, IL15RA, BMI1, ZC3H6, MMP7, BPIFC, DACH1, IFFO1, KIR2DS4, ADGRL3, SASH1, BDKRB2, ASXL3, BICC1, GOLGA6L6, IFITM5, XKR3, SLC16A3, AQP1, GPR149, MYZAP, OLAH, RNASEL, CACNG2, RTL4, TMCO4, GCNT3, NCMAP, CAPS2, SCTR, TUBB8, ZFP2, IQSEC3, CLC, RREB1, MPL, MINAR1, HSFX1, OR2A12, TPSD1, CEP85L, DENND3
